Paper: PMC5603742
Source: Rummagene, which extracts columns of genes from supplementary tables. Genes are given as human symbols even where the study used another organism, and not in the table's order.

Column: 3195348.f1.docx-0-Pathway_index; 3195348.f1.docx-0-Unnamed_33
Caption: Supplemental Table 1: DEGs enriched in the final dys-regulated pathways
Genes (9): APEX1 CLP1 GTF2E2 HNRNPR MNAT1 ORC1 SNRPA1 SUPT16H TCEA1

Column: 3195348.f1.docx-0-Pathway_index_1
Caption: Supplemental Table 1: DEGs enriched in the final dys-regulated pathways
Genes (9): CCNH CPSF3 GTF2E2 MAGOH NELFA ORC1 POLR2H SNRPD3 SUPT4H1

Column: 3195348.f1.docx-0-Pathway_name
Caption: Supplemental Table 1: DEGs enriched in the final dys-regulated pathways
Genes (9): CCNH CPSF3 GTF2E2 MAGOH NELFA ORC5 POLR2H SNRPD3 SUPT4H1

Column: 3195348.f1.docx-0-Pathway_name_1
Caption: Supplemental Table 1: DEGs enriched in the final dys-regulated pathways
Genes (11): CCNH CSTF3 GTF2E2 GTF2H3 MAGOH NELFA ORC5 PSMC1 SUV39H1 TAF11 YBX1

Column: 3195348.f1.docx-0-DEGs
Caption: Supplemental Table 1: DEGs enriched in the final dys-regulated pathways
Genes (11): CCNH CSTF3 GTF2H3 MAGOH NELFA ORC5 PSMC1 SUV39H1 TAF11 TAF13 YBX1

Column: 3195348.f1.docx-0-Unnamed_5
Caption: Supplemental Table 1: DEGs enriched in the final dys-regulated pathways
Genes (12): CTDP1 CWC15 GTF2H4 MAGOH NELFA NUDT21 ORC5 POLR2H PSMC6 TAF13 TAF1D YBX1

Column: 3195348.f1.docx-0-Unnamed_6
Caption: Supplemental Table 1: DEGs enriched in the final dys-regulated pathways
Genes (10): CTDP1 CWC15 GTF2H4 NUDT21 ORC5 POLR2H PSMC6 TAF13 TAF1D YBX1

Column: 3195348.f1.docx-0-Unnamed_7
Caption: Supplemental Table 1: DEGs enriched in the final dys-regulated pathways
Genes (10): GTF2E1 GTF2F2 LIG1 POLR2H PSMD14 SUPT16H TAF13 TCEA1 TTF1 YBX1

Column: 3195348.f1.docx-0-Unnamed_8
Caption: Supplemental Table 1: DEGs enriched in the final dys-regulated pathways
Genes (9): GTF2E1 GTF2F2 LIG1 POLR2H PSMD14 SUPT16H TAF13 TCEA1 TTF1

Column: 3195348.f1.docx-0-Unnamed_9; 3195348.f1.docx-0-Unnamed_10
Caption: Supplemental Table 1: DEGs enriched in the final dys-regulated pathways
Genes (8): CCNH GTF2E2 HNRNPR PSMD2 SLBP SUPT4H1 TCEA1 UBTF

Column: 3195348.f1.docx-0-Unnamed_11
Caption: Supplemental Table 1: DEGs enriched in the final dys-regulated pathways
Genes (8): DNMT3B GTF2F2 MAGOH POLR1E PSMA1 PSMD4 SNRPD3 TCEA1

Column: 3195348.f1.docx-0-Unnamed_12
Caption: Supplemental Table 1: DEGs enriched in the final dys-regulated pathways
Genes (9): DNMT3B ELOA GTF2F2 MAGOH POLR1E PSMA1 PSMD4 SNRPD3 TCEA1

Column: 3195348.f1.docx-0-Unnamed_13; 3195348.f1.docx-0-Unnamed_14
Caption: Supplemental Table 1: DEGs enriched in the final dys-regulated pathways
Genes (8): CCNH ELOA GTF2F2 GTF2H3 MAGOH PSMA3 PSMD6 SUPT16H

Column: 3195348.f1.docx-0-Unnamed_15
Caption: Supplemental Table 1: DEGs enriched in the final dys-regulated pathways
Genes (10): CTDP1 ELOA GTF2H3 GTF2H4 MAGOH NELFB NUDT21 PSMA4 PSMD7 SUPT4H1

Column: 3195348.f1.docx-0-Unnamed_16
Caption: Supplemental Table 1: DEGs enriched in the final dys-regulated pathways
Genes (9): CTDP1 ELOA GTF2H3 GTF2H4 NELFB NUDT21 PSMA4 PSMD7 SUPT4H1

Column: 3195348.f1.docx-0-Unnamed_17; 3195348.f1.docx-0-Unnamed_18
Caption: Supplemental Table 1: DEGs enriched in the final dys-regulated pathways
Genes (7): GTF2F2 GTF2H4 HDAC1 POLR2H PSMA5 PSMD7 TAF11

Column: 3195348.f1.docx-0-Unnamed_19
Caption: Supplemental Table 1: DEGs enriched in the final dys-regulated pathways
Genes (10): APEX1 GTF2H3 GTF2H4 MAGOH MNAT1 PSMA7 PSMD7 SF3B6 SUPT16H TAF11

Column: 3195348.f1.docx-0-Unnamed_20
Caption: Supplemental Table 1: DEGs enriched in the final dys-regulated pathways
Genes (9): APEX1 GTF2H3 MAGOH MNAT1 PSMA7 PSME1 SF3B6 SUPT16H TAF11

Column: 3195348.f1.docx-0-Unnamed_21
Caption: Supplemental Table 1: DEGs enriched in the final dys-regulated pathways
Genes (10): CCNH FEN1 GTF2H4 MNAT1 POLR1A PSMB2 PSME1 SNRNP40 SUPT4H1 TAF11

Column: 3195348.f1.docx-0-Unnamed_22
Caption: Supplemental Table 1: DEGs enriched in the final dys-regulated pathways
Genes (10): CCNH ELOA FEN1 GTF2H4 MNAT1 POLR1A PSMB2 PSME1 SNRNP40 SUPT4H1

Column: 3195348.f1.docx-0-Unnamed_23; 3195348.f1.docx-0-Unnamed_24
Caption: Supplemental Table 1: DEGs enriched in the final dys-regulated pathways
Genes (11): CCNH CLP1 ELOA GINS1 MNAT1 NELFA POLR1A PSMB7 PSME1 SNRPA1 TCEA1

Column: 3195348.f1.docx-0-Unnamed_25
Caption: Supplemental Table 1: DEGs enriched in the final dys-regulated pathways
Genes (12): CPSF3 CTDP1 ELOA GINS2 NELFA NELFB NUDT21 POLR1A POLR2H PSMB7 RFC3 SNRPD3

Column: 3195348.f1.docx-0-Unnamed_26
Caption: Supplemental Table 1: DEGs enriched in the final dys-regulated pathways
Genes (10): CPSF3 CTDP1 ELOA GINS2 NELFA NELFB NUDT21 POLR2H PSMB7 SNRPD3

Column: 3195348.f1.docx-0-Unnamed_27
Caption: Supplemental Table 1: DEGs enriched in the final dys-regulated pathways
Genes (9): CSTF3 GTF2F2 LIG1 NELFA NELFB POLR2H PSMB7 RFC3 YBX1

Column: 3195348.f1.docx-0-Unnamed_28
Caption: Supplemental Table 1: DEGs enriched in the final dys-regulated pathways
Genes (9): CSTF3 GTF2F2 LIG1 NELFA NELFB POLR2H PSMB9 RFC3 YBX1

Column: 3195348.f1.docx-0-Unnamed_29
Caption: Supplemental Table 1: DEGs enriched in the final dys-regulated pathways
Genes (10): CTDP1 CWC15 GTF2H3 MCM6 NELFA NELFB PSMB9 SF3B6 TCEA1 YBX1

Column: 3195348.f1.docx-0-Unnamed_30
Caption: Supplemental Table 1: DEGs enriched in the final dys-regulated pathways
Genes (9): CTDP1 CWC15 GTF2H3 MCM6 NELFB PSMB9 SF3B6 TCEA1 YBX1

Column: 3195348.f1.docx-0-Unnamed_31
Caption: Supplemental Table 1: DEGs enriched in the final dys-regulated pathways
Genes (10): GTF2E1 GTF2F2 GTF2H4 ORC1 POLR2H PSMB9 SNRNP40 TCEA1 XAB2 YBX1

Column: 3195348.f1.docx-0-Unnamed_32
Caption: Supplemental Table 1: DEGs enriched in the final dys-regulated pathways
Genes (9): GTF2E1 GTF2F2 GTF2H4 ORC1 POLR2H PSMB9 SNRNP40 TCEA1 XAB2
